Gene lists read by software from the paper's tables and supplementary files (Rummagene). Names were converted to human gene symbols, whatever the organism studied; row order is not kept.

Genes (10): LMOD3 PLEKHA4 UCP3 GAPDH BTG2 FOXO1 ANKRD1 ZNF503 FOS ANKRD2
Column: ijms-25-00158.nxml--Primer

Paper: PMC10779322
